Paper: PMC2913399
Source: Rummagene, which extracts columns of genes from supplementary tables. Genes are given as human symbols even where the study used another organism, and not in the table's order.

Column: msb201036-s8.xls-Sheet1-Unnamed_9
Caption: Table S6
Genes (33): AP1B1, BMX, NCSTN, TOMM70, MAPKAPK2, SNX9, SRC, CTNNB1, AKT3, NOTCH3, HRAS, PLCG1, NOTCH4, MET, IRS1, APH1B, PTK2B, MAPK8, PTPN3, FGR, AKR1B1, FLT1, INPP5D, AKT2, PTGS2, PLCG2, MAPK3, PTK2, PIK3CA, MAPK9, HCK, FHL2, PDGFRB
